Paper: PMC12280488
Source: Rummagene, which extracts columns of genes from supplementary tables. Genes are given as human symbols even where the study used another organism, and not in the table's order.

Column: main.nxml-Table_1-BACE_substrate
Genes (12): APLP1 APP BSG CACHD1 CHL1 CNTN2 IL6ST L1CAM LRRN1 SEZ6 SEZ6L VCAM1

Column: mmc1.pdf-2-Unnamed_0
Genes (17): APLP2 APP CACHD1 CHL1 IL1R2 L1CAM MDGA1 NRG1 NRG3 SCN1B SCN2B SCN3B SCN4B SEZ6 SEZ6L ST6GAL1 VCAM1

Column: mmc2.xlsx-Table_S2-Unnamed_3
Genes (2096): A1BG A2ML1 A4GALT AAMDC AARS1 AASS ABCA2 ABCA9 ABCB11 ABCB6 ABI3BP ACAA1 ACAA2 ACADM ACADS ACAN ACAT1 ACAT2 ACBD7 ACHE ACLY ACO1 ACO2 ACOT2 ACOX1 ACP1 ACP2 ACP6 ACP7 ACSL1 ACSS3 ACTA1 ACTB ACTBL2 ACTG2 ACTN1 ACTN2 ACTN4 ACTR2 ACTR3 ACVR1B ACYP1 ACYP2 ADA ADA2 ADAM10 ADAM11 ADAM15 ADAM22 ADAM23 ADAM28 ADAM9 ADAMTS1 ADAMTS2 ADAMTS3 ADAMTS4 ADAMTS8 ADAMTSL2 ADAMTSL3 ADAMTSL4 ADARB1 ADCYAP1 ADCYAP1R1 ADGRB1 ADGRB2 ADGRB3 ADGRE5 ADGRL1 ADGRL2 ADGRL3 ADH1B ADH5 ADIPOQ ADIRF ADM ADSS1 AEBP1 AFM AGA AGR3 AGRN AGT AHNAK AHSG AHSP AIF1 AIFM1 AIMP2 AJAP1 AK1 AK2 AK3 AKAP9 AKR1A1 AKR1B1 AKR1C1 AKR1E2 ALAD ALB ALCAM ALDH16A1 ALDH1A1 ALDH1L1 ALDH2 ALDH3A1 ALDH3A2 ALDH6A1 ALDH7A1 ALDH9A1 ALDOA ALDOC ALMS1 ALOX12B ALOX15 ALOXE3 ALPL AMBP AMPH ANG ANGPT2 ANGPTL1 ANGPTL2 ANGPTL4 ANGPTL7 ANK1 ANK2 ANKRD22 ANPEP ANTXR1 ANXA1 ANXA11 ANXA2 ANXA3 ANXA4 ANXA5 ANXA6 ANXA7 ANXA9 AP1B1 AP2A1 AP2B1 APCDD1 APCS APEH APLP1 APMAP APOA1 APOA2 APOA4 APOB APOBEC2 APOC1 APOC2 APOC3 APOC4 APOD APOE APOH APOM APP APRT AQP4 ARCN1 ARF4 ARF5 ARF6 ARG1 ARHGAP1 ARHGAP36 ARHGAP39 ARHGDIA ARHGDIB ARHGEF11 ARL1 ARL3 ARL8B ARPC1A ARPC1B ARPC2 ARPC3 ARPC4 ARSA ARSB ART3 ARVCF ASAH1 ASPH ASPN ASPRV1 ASPSCR1 ASS1 ATF6B ATIC ATOX1 ATP1A1 ATP1A2 ATP1B1 ATP1B2 ATP1B3 ATP2A1 ATP2B2 ATP5F1A ATP5F1B ATP5F1C ATP5F1D ATP5PO ATP6AP1 ATP6AP2 ATP6V1A ATP6V1B2 ATP6V1E1 ATRN AVP AXL AZGP1 B2M B3GALNT1 B3GAT1 B3GAT3 B3GNT2 B3GNT7 B3GNT8 B3GNT9 B4GALNT1 B4GALNT4 B4GALT1 B4GALT3 B4GALT5 B4GAT1 BACE1 BAMBI BANF1 BASP1 BBX BCAM BCAN BCAS1 BCAT1 BCHE BDH1 BDNF BGN BLMH BLVRA BLVRB BMP1 BMP2K BMP3 BMP6 BNC2 BOC BPGM BPNT2 BSG BST1 BTD BTN1A1 C1QA C1QB C1QC C1QL3 C1QTNF1 C1QTNF3 C1QTNF4 C1QTNF5 C1R C1RL C1S C2 C3 C3AR1 C4BPB C5 C6 C7 C8A C8B C8G C9 CA1 CA10 CA11 CA14 CA2 CA3 CA4 CACHD1 CACNA1E CACNA2D1 CACNA2D2 CACNA2D3 CADM1 CADM2 CADM3 CADM4 CALB1 CALB2 CALCB CALM1 CALML3 CALML5 CALR CALU CALY CAMK2A CAMK2B CAMK2D CAMK2G CAMP CAND1 CANT1 CANX CAP1 CAPG CAPN1 CAPNS1 CAPZA1 CAPZA2 CAPZB CARHSP1 CARTPT CASP14 CASQ1 CAST CAT CBLN1 CBLN2 CBLN3 CBLN4 CBR3 CCDC126 CCDC80 CCER2 CCK CCL19 CCL24 CCN2 CCT3 CCT4 CCT5 CCT6A CCT7 CCT8 CD109 CD14 CD163 CD200 CD248 CD300C CD300LD CD300LG CD320 CD38 CD44 CD46 CD48 CD55 CD58 CD59 CD5L CD74 CD83 CD9 CD93 CD99L2 CDA CDC42 CDC42BPB CDH1 CDH10 CDH11 CDH13 CDH15 CDH18 CDH2 CDH20 CDH22 CDH23 CDH24 CDH4 CDH5 CDH6 CDH7 CDH8 CDK12 CDK9 CDSN CELSR2 CELSR3 CEMIP CEND1 CEP250 CEP44 CES1 CETP CFB CFD CFH CFHR5 CFI CFL1 CFL2 CFP CGREF1 CHAD CHCHD3 CHGA CHGB CHI3L1 CHI3L2 CHID1 CHIT1 CHL1 CHRD CHRDL1 CHST1 CHST10 CHST12 CHST14 CHST15 CHST3 CHST5 CHST8 CISD1 CKAP4 CKB CKM CKMT1A CKMT2 CLASP2 CLEC11A CLEC3B CLIC1 CLIC3 CLIC4 CLIP4 CLMP CLN5 CLSTN1 CLSTN2 CLSTN3 CLTC CLU CMBL CMPK1 CNDP1 CNDP2 CNMD CNP CNR1 CNTFR CNTN1 CNTN2 CNTN3 CNTN4 CNTN6 CNTNAP2 CNTNAP3B CNTNAP4 CNTNAP5 CNTRL COCH COL11A1 COL11A2 COL12A1 COL14A1 COL15A1 COL16A1 COL18A1 COL1A1 COL1A2 COL21A1 COL25A1 COL3A1 COL4A1 COL4A2 COL4A3 COL5A1 COL5A2 COL6A1 COL6A2 COL6A3 COL7A1 COL9A3 COLEC12 COMP COMT COPA CORO1A CORO1B COTL1 CP CPA4 CPAMD8 CPB1 CPB2 CPD CPE CPLX2 CPM CPN1 CPN2 CPPED1 CPQ CPT1B CPVL CPXM2 CPZ CR1 CR2 CRABP1 CRABP2 CRAT CRB2 CREG1 CRELD1 CRELD2 CRIM1 CRIP1 CRIP2 CRIPTO CRISP3 CRISPLD1 CRNN CRP CRYAB CRYM CRYZ CS CSF1 CSF1R CSPG4 CSRP1 CSRP3 CST3 CST6 CSTA CSTB CTBS CTHRC1 CTSA CTSB CTSC CTSD CTSF CTSG CTSH CTSL CTSO CTSS CTSV CTSZ CUTA CX3CL1 CXADR CXCL10 CXCL12 CXCL16 CYFIP1 CYRIB CYTL1 D2HGDH DAG1 DARS1 DBI DCBLD2 DCC DCHS1 DCN DDAH1 DDAH2 DDB1 DDOST DDR1 DDT DDX3X DECR1 DGCR2 DHRS1 DHRS4 DIAPH2 DIPK1C DKK3 DLAT DLD DLK1 DLK2 DLST DMRT2 DNAJC3 DNASE1 DNASE2 DNER DNM1 DNM2 DPP10 DPP3 DPP4 DPP6 DPP7 DPT DPYSL2 DPYSL3 DRAXIN DRC2 DSC1 DSC2 DSC3 DSG1 DSG2 DSP DSTN DTD1 DTNB DYNLL1 DYNLL2 ECH1 ECHDC1 ECHS1 ECI1 ECM1 ECM2 ECSIT EDN3 EEF1A1 EEF1A2 EEF1B2 EEF1G EEF2 EFCAB14 EFEMP1 EFEMP2 EFHD2 EFNA1 EFNA3 EFNA5 EFNB1 EFNB2 EFNB3 EGFL8 EGFLAM EGFR EHD1 EHHADH EIF2S1 EIF2S3 EIF4A1 EIF4B EIF5A EIF6 ELANE ELFN2 ELN ELOB EMILIN1 EMILIN2 ENDOD1 ENDOU ENO1 ENO2 ENO3 ENPP2 ENPP4 ENPP5 ENPP6 ENSA ENTPD6 EPB41 EPB41L2 EPB41L3 EPDR1 EPHA4 EPHA5 EPHA7 EPHB2 EPHB3 EPHB4 EPHB6 EPPK1 EPS8L1 EPX EPYC ERAP1 ERBB3 ERBB4 ERP44 ERVMER34-1 ESAM ESD ETFA ETFB ETFDH ETHE1 EVPL EXOC3L4 EXTL2 EZR F10 F11 F11R F12 F13A1 F13B F2 F5 F9 FABP3 FABP4 FABP5 FABP7 FAH FAIM2 FAM177A1 FAM20B FAM20C FAM234A FAM3A FAM3B FAM3C FASN FAT1 FAT2 FBLN1 FBLN2 FBLN5 FBLN7 FBN1 FBN2 FBXW8 FCER1G FCER2 FCGR1A FCMR FCN3 FDPS FERMT3 FETUB FGA FGB FGFR1 FGFR2 FGFR3 FGG FGL1 FGL2 FH FHL1 FJX1 FKBP1A FKBP2 FKRP FLG2 FLNA FLNB FLRT1 FLT3 FMOD FN1 FN3KRP FNDC1 FOLR1 FOLR2 FRAS1 FRMPD1 FRRS1L FRYL FRZB FSCN1 FSTL1 FSTL3 FSTL4 FSTL5 FTH1 FUCA1 FUCA2 FUT8 FXYD1 FXYD6 FZD6 FZD8 GAA GABARAPL2 GAL GAL3ST4 GALC GALM GALNS GALNT1 GALNT10 GALNT12 GALNT13 GALNT15 GALNT16 GALNT18 GALNT2 GALNT6 GALNT7 GANAB GAP43 GAPDH GAS1 GAS6 GASK1A GASK1B GBA1 GC GCLC GCLM GDF11 GDI1 GDI2 GFRA1 GFRA2 GFRA3 GGCT GGH GGT7 GH1 GINM1 GJA1 GLA GLB1 GLB1L GLDN GLG1 GLIPR2 GLO1 GLOD4 GLRX GLTP GLUL GM2A GMFB GMPR GNA13 GNAI2 GNB2 GNPDA1 GNPTG GNS GOLM1 GOLM2 GOT1 GOT2 GPC1 GPC4 GPC6 GPD1 GPD2 GPHA2 GPI GPLD1 GPM6A GPNMB GPR158 GPR37 GPR37L1 GPX1 GPX3 GPX4 GRB2 GREM2 GRIA4 GRN GRP GSDMA GSN GSR GSS GSTK1 GSTM2 GSTM3 GSTM5 GSTO1 GSTP1 GSTT2 H6PD HABP2 HACD3 HADH HADHA HADHB HAGH HAL HAPLN2 HAPLN4 HARS1 HAVCR2 HBB HBE1 HBEGF HBQ1 HCRT HDHD2 HEBP2 HEG1 HEPACAM HEXA HEXB HGFAC HIBADH HIBCH HINT1 HK1 HMCN1 HMGB1 HMOX1 HNRNPA2B1 HNRNPC HNRNPK HNRNPM HP HPGDS HPRT1 HPX HRG HRNR HS6ST1 HS6ST3 HSD17B10 HSD17B4 HSDL2 HSP90AA1 HSP90AB1 HSP90B1 HSPA13 HSPA4 HSPA5 HSPA8 HSPA9 HSPB1 HSPB6 HSPD1 HSPG2 HTRA1 HTRA4 HYAL1 HYDIN HYOU1 ICAM1 ICAM3 ICAM5 ICOSLG IDE IDH1 IDH2 IDH3A IDH3B IDH3G IDS IDUA IFI30 IFNAR1 IFNAR2 IGF1 IGF2 IGF2R IGFALS IGFBP1 IGFBP2 IGFBP3 IGFBP4 IGFBP5 IGFBP6 IGFBP7 IGFBPL1 IGFL1 IGLL1 IGLL5 IGLON5 IGSF1 IGSF21 IGSF8 IGSF9B IL18 IL1R2 IL1RAP IL1RN IL36G IL36RN IL6R IL6ST ILDR1 ILF3 IMMT IMPA2 INAFM1 IQGAP1 ISLR ISLR2 ISOC2 ISYNA1 ITGA7 ITGA8 ITGAM ITGB1 ITGB2 ITGB4 ITGBL1 ITIH1 ITIH2 ITIH3 ITIH4 ITIH5 ITLN1 ITM2B ITM2C ITPR2 IVD IVL JAG1 JAM2 JCHAIN JUP KATNAL2 KAZALD1 KCNA7 KCNJ13 KCTD12 KDM7A KERA KIAA0319 KIAA0319L KIAA1549L KIAA1958 KIRREL3 KIT KITLG KLHL22 KLK1 KLK10 KLK14 KLK5 KLK6 KLK7 KLK8 KLKB1 KNG1 KNTC1 KPNB1 KPRP KRT1 KRT10 KRT13 KRT14 KRT15 KRT16 KRT17 KRT19 KRT2 KRT23 KRT24 KRT25 KRT27 KRT3 KRT33B KRT34 KRT5 KRT71 KRT73 KRT74 KRT75 KRT77 KRT78 KRT79 KRT80 KRT82 KRT84 KRT9 L1CAM LAIR2 LAMA2 LAMA4 LAMA5 LAMB1 LAMB2 LAMB4 LAMC1 LAMP1 LAMP2 LAMP5 LAP3 LASP1 LBP LCAT LCN1 LCN2 LCN9 LCP1 LDHA LDLR LDLRAD3 LEPR LETM1 LFNG LGALS1 LGALS3 LGALS3BP LGALS7B LGALSL LGI1 LGI3 LGMN LHPP LINGO1 LINGO3 LIPA LIPE LMAN1 LMAN2 LMLN LMNA LOX LOXL1 LOXL3 LPA LPL LRFN2 LRG1 LRIG1 LRIG2 LRP1 LRP11 LRP1B LRP8 LRRC4 LRRC4B LRRC59 LRRN1 LRRTM2 LRTM2 LSAMP LSR LTA4H LTBP1 LTBP2 LTBP3 LTBP4 LTF LUM LUZP2 LY6H LY75 LYNX1 LYPD1 LYPD3 LYPD6B LYPLA1 LYVE1 LYZ MACF1 MAG MAGI1 MAL2 MAMDC2 MAN1A1 MAN1A2 MAN1B1 MAN1C1 MAN2A1 MAN2A2 MAN2B1 MAN2B2 MANBA MANEA MANEAL MANSC1 MAOA MAP1B MAP1LC3B MAP3K9 MAPT MARCKS MARCKSL1 MARCO MASP1 MASP2 MAST2 MAT2A MATN2 MB MBL2 MBNL3 MCAM MCFD2 MDGA1 MDGA2 MDH1 MDH2 MDK ME1 MECR MEGF10 MEGF11 MEGF8 MEGF9 MEPE MERTK MESD MET METRN METRNL METTL21A MFAP2 MFAP4 MFAP5 MFGE8 MFNG MGAT1 MGAT2 MGAT3 MGAT5 MGLL MGP MGST1 MIA3 MIF MILR1 MINPP1 MKLN1 MLEC MLF2 MLN MMP11 MMP14 MMP16 MMP17 MMP19 MMP2 MMP3 MMRN2 MOG MPC2 MPI MPO MPRIP MPZ MPZL1 MRC1 MRC2 MSLN MSN MST1 MSTN MT-CO2 MT3 MTARC2 MTCH2 MTCL2 MTHFD1 MTPN MTR MVP MXRA7 MXRA8 MYBPC1 MYDGF MYH14 MYH9 MYL1 MYL11 MYL3 MYOC MYRF MYT1L NACA NAGA NAGLU NAV2 NAXE NBL1 NCAM1 NCAM2 NCAN NCCRP1 NCKAP5 NCSTN NDRG2 NDRG4 NDST1 NDUFA10 NDUFA2 NDUFA5 NDUFA9 NDUFB10 NDUFS1 NDUFS3 NDUFS6 NDUFV1 NEB NECTIN1 NECTIN2 NECTIN3 NEDD8 NEFH NEFL NEFM NEGR1 NELL1 NELL2 NENF NEO1 NETO2 NEU1 NEU2 NFASC NGFR NHERF1 NHLRC3 NID1 NID2 NINJ2 NIT2 NKTR NLGN1 NLGN2 NLGN4X NLRP10 NMB NOC3L NOP56 NOTCH1 NOTCH2 NOTCH3 NOTUM NPC2 NPDC1 NPEPPS NPM1 NPNT NPPA NPPB NPPC NPTN NPTX1 NPTX2 NPTXR NPVF NPW NPY NQO2 NRCAM NRG3 NRGN NRIP2 NRN1 NRP1 NRP2 NRXN1 NRXN2 NRXN3 NSF NSFL1C NSG1 NT5E NTM NTNG1 NTRK2 NTRK3 NTS NUCB1 NUCB2 NUDT5 NUP188 NUTF2 NXPH1 NXPH4 NYAP1 OAS2 OCIAD2 OGDH OGN OLA1 OLFM2 OLFML1 OLFML2A OLFML2B OLFML3 OMD OMG OPCML ORM1 OSMR OTOR OXSR1 OXT P4HB PABPC1 PADI2 PAFAH1B1 PAFAH1B2 PAK6 PALM PAM PAMR1 PAPLN PAPPA2 PARK7 PASK PBXIP1 PC PCBD1 PCBP1 PCDH1 PCDH10 PCDH17 PCDH19 PCDH7 PCDH8 PCDH9 PCK1 PCM1 PCMT1 PCOLCE PCP2 PCP4 PCP4L1 PCSK1 PCSK1N PCSK2 PCSK5 PCSK9 PCYOX1 PDCD6 PDCD6IP PDGFB PDGFD PDGFRA PDGFRB PDHA1 PDHB PDHX PDIA3 PDIA4 PDIA6 PDYN PEA15 PEBP1 PEBP4 PENK PEPD PFKM PFN1 PFN2 PGAM1 PGAM2 PGD PGK1 PGLS PGLYRP1 PGLYRP2 PGM1 PGM2 PGP PGRMC1 PHB1 PHB2 PHGDH PI15 PI16 PI3 PI4K2A PI4KA PIANP PIBF1 PIGR PIK3IP1 PIP PITHD1 PKDCC PKLR PKM PKP1 PKP3 PLA2G15 PLA2G7 PLAC9 PLAUR PLBD1 PLBD2 PLCB2 PLD3 PLD4 PLD5 PLEC PLEKHB1 PLG PLIN1 PLIN4 PLOD1 PLOD2 PLOD3 PLP2 PLS1 PLS3 PLTP PLXDC1 PLXDC2 PLXNA1 PLXNB1 PLXNB2 PLXNB3 PLXND1 PM20D1 PMCH PMEL PML PNOC PNP PODN PODXL PODXL2 POF1B POFUT4 POMC POMGNT1 PON1 PON3 POSTN PPA1 PPA2 PPBP PPIB PPIC PPIF PPL PPP1CA PPP1R12B PPP1R1B PPP1R7 PPP2R1A PPP2R2A PPP5C PPT1 PRCP PRDX1 PRDX2 PRDX3 PRDX5 PRELP PREP PRKAR1A PRKCSH PRL PRLR PRNP PROC PROCR PROS1 PROZ PRPF8 PRR9 PRRG1 PRRT1 PRRT2 PRRT3 PRSS23 PRXL2A PSAP PSMA1 PSMA2 PSMA3 PSMA4 PSMA5 PSMA6 PSMA7 PSMB1 PSMB2 PSMB3 PSMB4 PSMB5 PSMB6 PSMB7 PSMC2 PSMC3 PSMD1 PSMD12 PSMD13 PSMD2 PSMD3 PSMD7 PSMD8 PSMD9 PSME1 PSME2 PTBP1 PTGDS PTHLH PTK7 PTMS PTN PTPA PTPN13 PTPRC PTPRD PTPRF PTPRG PTPRK PTPRM PTPRN PTPRN2 PTPRR PTPRS PTPRZ1 PTX4 PVALB PXDN PYGB PYGM QDPR QPCT QPCTL QPRT QSOX1 QSOX2 RAB10 RAB14 RAB15 RAB1A RAB2A RAB4A RAB4B RAB5A RAB6B RAB7A RAC1 RACK1 RAD23B RAN RANBP1 RAP1B RARRES1 RARRES2 RARS1 RBBP9 RBP1 RBP3 RBP4 RCN1 RCN3 RDH12 RDX RECK REG1B RELN RELT RET RETN REXO2 RGMA RGMB RHOA RIDA RLN3 RMDN1 RMDN3 RNASE1 RNASE4 RNASE6 RNASE7 RNASET2 RNF123 RNF13 RNH1 RO60 ROBO1 ROBO2 ROBO4 RPIA RPL11 RPL22 RPL5 RPL6 RPLP0 RPLP2 RPN1 RPN2 RPRD1B RPS10 RPS16 RPS2 RPS20 RPS21 RPS25 RPS3 RPS7 RPS9 RTBDN RTN1 RTN4 RTN4R RTN4RL1 RTN4RL2 RXYLT1 S100A1 S100A10 S100A11 S100A14 S100A16 S100A2 S100A4 S100A6 S100A8 S100A9 S100B S100P S1PR1 SAA1 SACK1E SAP30BP SBSN SBSPON SCG2 SCG3 SCG5 SCGB1D4 SCN2B SCN3B SCN4B SCRN1 SCUBE1 SCUBE2 SDC2 SDF4 SDHB SDK1 SDR16C5 SDR9C7 SEC23IP SEC24C SEC61A1 SECTM1 SEL1L SELENBP1 SELL SEMA3B SEMA3C SEMA3E SEMA3F SEMA3G SEMA4B SEMA4D SEMA5A SEMA6A SEMA6B SEMA6D SEMA7A SEPTIN6 SERPINA1 SERPINA10 SERPINA12 SERPINA3 SERPINA4 SERPINA5 SERPINA6 SERPINA7 SERPINB1 SERPINB12 SERPINB13 SERPINB5 SERPINB6 SERPINB7 SERPINB9 SERPINC1 SERPIND1 SERPINE2 SERPINF1 SERPINF2 SERPING1 SERPINH1 SERPINI1 SEZ6 SEZ6L SEZ6L2 SFN SFRP1 SFRP2 SFRP4 SGCE SGSM3 SH3BGRL SH3BGRL3 SHBG SHISA4 SHISA7 SIAE SIGLEC9 SIL1 SIPA1 SIRPA SIRPB2 SIRT4 SKP1 SLC12A2 SLC12A5 SLC1A2 SLC24A4 SLC25A11 SLC25A3 SLC25A4 SLC25A5 SLC2A1 SLC38A10 SLC39A10 SLC39A12 SLC39A6 SLC3A2 SLC4A1 SLC5A5 SLC6A1 SLC6A11 SLFN5 SLIT1 SLIT3 SLITRK1 SLITRK2 SLITRK3 SLITRK4 SLITRK5 SLPI SMOC1 SMPD1 SMPDL3A SMPX SNCA SNCB SNCG SNED1 SNX3 SOD1 SOD2 SOD3 SORCS1 SORCS2 SORCS3 SORL1 SORT1 SPARC SPARCL1 SPEG SPG11 SPINK1 SPINK2 SPINK5 SPINT1 SPINT2 SPOCK1 SPOCK2 SPOCK3 SPON1 SPON2 SPP1 SPP2 SPRN SPRR1B SPRR2G SPTA1 SPTAN1 SPTB SQSTM1 SRGN SRI SRPX SSC5D SSR4 SST ST13 ST3GAL6 ST6GAL2 ST8SIA5 STAB1 STAT1 STC1 STC2 STIP1 STMN1 STMN3 STRAP STX12 STX1B STX7 SUCLA2 SUCLG1 SUCLG2 SUGT1 SULF2 SULT2B1 SUSD5 SVIP SYN1 SYT1 SYT2 SYT3 SYT7 TAC1 TAC3 TAFA1 TAFA2 TAGLN TAGLN2 TAGLN3 TALDO1 TAMALIN TATDN1 TCHH TCN2 TCP1 TENM1 TET1 TFF3 TFPI TFRC TGFB2 TGFBI TGFBR2 TGFBR3 TGM1 TGM2 TGM3 TGOLN2 TGS1 THAP5 THBS1 THBS2 THBS3 THBS4 THSD4 THY1 THYN1 TIE1 TIMD4 TIMP1 TIMP2 TIMP4 TINAGL1 TK2 TKT TLL1 TLN1 TM9SF3 TM9SF4 TMED10 TMED7 TMED9 TMEFF1 TMEFF2 TMEM108 TMEM109 TMEM130 TMEM132A TMEM132B TMEM132C TMEM132D TMEM132E TMEM167A TMEM178A TMEM25 TMEM33 TMEM59 TMEM59L TMPRSS5 TMSB10 TMSB4X TMX4 TNC TNFRSF12A TNFRSF19 TNFRSF1A TNFRSF1B TNFRSF21 TNFRSF6B TNFSF14 TNIK TNR TNXB TOLLIP TOR1AIP2 TPBG TPI1 TPM1 TPM2 TPM3 TPM4 TPP1 TPPP3 TPT1 TRAP1 TREM2 TREML1 TREX2 TRHDE TRIM25 TRIM29 TSKU TST TTR TUBA1B TUBA3E TUBA4A TUBB TUBB2A TUBB4B TUBB6 TUFM TWF1 TWSG1 TXN TXNDC17 TXNDC5 TXNL1 TYMP TYRO3 UBA1 UBA6 UBE2D2 UBE2N UBE2V1 UBE2V2 UBQLN2 UBR3 UCHL1 UCP1 UGDH UGP2 UMOD UNC5A UNC5B UNC5C UNC5D UPK3A USP14 USP5 USP7 VAPA VASN VAT1 VAT1L VCAM1 VCAN VCL VCP VDAC1 VDAC2 VDAC3 VEGFA VGF VIM VIP VIT VLDLR VMO1 VPS35 VSIG4 VSNL1 VSTM2A VSTM2B VTN VWC2 VWC2L VWF WARS1 WBP2 WDR1 WFDC1 WFDC2 WFIKKN2 WIF1 WNT4 WSCD1 WSCD2 WWC3 XDH XIRP1 XXYLT1 XYLT1 XYLT2 YARS2 YIPF3 YKT6 YOD1 YWHAB YWHAE YWHAG YWHAH YWHAQ YWHAZ ZFAND2B ZFTRAF1 ZG16 ZG16B ZGRF1 ZNF233 ZNF462 ZNF622 ZNF687 ZZEF1

Column: mmc2.xlsx-Table_S5-Unnamed_2
Genes (611): A1BG ABI3BP ACAA2 ACHE ACO2 ACTB ACYP1 ADAM10 ADAM15 ADAM22 ADAM9 ADAMTS1 ADAMTS4 ADGRB1 ADGRL1 ADGRL3 AEBP1 AFM AGRN AGT AHSG AK1 AKR1C1 ALB ALCAM ALDOA ALDOC AMBP ANG ANKMY1 ANXA2 ANXA5 AP2B1 APCS APLP1 APOA1 APOA2 APOA4 APOC1 APOC2 APOD APOE APOH APP ART3 ASAH1 ASPH ATP1B1 ATP6AP1 ATP6AP2 ATRN AVP AXL AZGP1 B2M B4GAT1 BASP1 BCAN BCR BOC BPNT2 BSG BTD C1QB C1QTNF1 C1QTNF5 C1R C1RL C1S C2 C3 C5 C6 C7 C8A C8B C8G C9 CA1 CACNA2D1 CADM1 CADM2 CADM3 CADM4 CALB1 CALM1 CALR CANT1 CAT CBLN1 CCER2 CCN2 CD109 CD14 CD163 CD300LG CD44 CD55 CD59 CD5L CD9 CD99L2 CDA CDH11 CDH13 CDH15 CDH2 CDH4 CDH5 CDH6 CDH7 CDH8 CDK7 CFB CFD CFH CFI CFP CGREF1 CHGA CHGB CHI3L1 CHL1 CHRD CHRDL1 CKM CLEC11A CLEC3B CLSTN1 CLSTN3 CLU CNDP1 CNMD CNTFR CNTN1 CNTN2 CNTN6 CNTNAP2 CNTNAP4 COCH COL12A1 COL1A1 COL1A2 COL3A1 COL5A1 COL6A1 COL6A2 COL6A3 COLEC12 COMP COTL1 CP CPE CPQ CREG1 CRIP1 CRISP3 CRP CS CSF1R CST3 CST6 CSTA CTBS CTSB CTSC CTSD CTSH CTSL CTSZ CUTA CXCL16 DAG1 DBI DCN DGCR2 DHX34 DKK3 DNAJC3 DNER DPP7 DSC1 DSC2 DSG1 DSG2 DSP ECM1 ECM2 EFCAB14 EFEMP1 EFEMP2 EFNA1 EFNA5 EFNB2 EGFR EMILIN1 ENDOD1 ENO1 ENO2 ENO3 ENPP2 EPDR1 EPHA4 EPHA5 ESAM EXTL2 F10 F12 F13B F2 F5 FABP4 FABP5 FAM3C FAT2 FBLN1 FBLN2 FBLN5 FBN1 FCN3 FETUB FGA FGB FGFR1 FGFR2 FGG FHL1 FLG2 FMOD FN1 FNDC5 FOLR1 FRZB FSCN1 FSTL1 FSTL3 FSTL4 FSTL5 GAA GALNS GALNT2 GAPDH GAS6 GC GDF11 GDI1 GFAP GGCT GLG1 GM2A GNPTG GNS GOLM1 GOT1 GPD1 GPI GPM6A GPR158 GPR37 GPR37L1 GPX3 GRN GSN GSTP1 GSX2 HBB HEG1 HEXA HEXB HGFAC HP HPX HRG HSPA5 HSPA8 HSPG2 HTRA1 HYAL1 HYOU1 ICAM1 ICAM5 ICOSLG IDS IGF2 IGFALS IGFBP1 IGFBP2 IGFBP3 IGFBP4 IGFBP5 IGFBP6 IGFBP7 IGFBPL1 IGLL5 IGLON5 IGSF1 IGSF8 IL18BP IL1R2 IL6ST IMPDH2 ISLR ITGBL1 ITIH1 ITIH2 ITIH3 ITIH4 ITIH5 ITLN1 ITM2B ITM2C JAM2 JCHAIN KIAA0319 KIAA1549 KIAA1549L KLK6 KLKB1 KNG1 KPRP KRT1 KRT10 KRT14 KRT15 KRT16 KRT17 KRT2 KRT5 KRT71 KRT77 KRT79 KRT9 L1CAM LAMA2 LAMA4 LAMB1 LAMC1 LAMP2 LCAT LCN2 LDHA LGALS1 LGALS3BP LMAN1 LMAN2 LOXL1 LRG1 LRP1 LRP8 LRRC4B LRRN1 LSAMP LTBP1 LTBP2 LTBP4 LTF LUM LUZP2 LY6H LY86 LYVE1 LYZ MAG MAN1A1 MAN2A2 MAN2B2 MANBA MANEAL MANSC1 MARCKS MB MCAM MCFD2 MDH1 MEGF10 MEGF8 MEGF9 MERTK MFAP2 MFAP4 MFGE8 MGP MILR1 MMP2 MRC1 MSN MST1 MT3 MUC1 MYL6B MYOC NBL1 NCAM1 NCAM2 NCAN NECTIN1 NEFH NEFM NEGR1 NELL2 NEO1 NFASC NID1 NID2 NLGN1 NOTCH2 NPC2 NPDC1 NPPC NPTX1 NPTX2 NPTXR NPVF NRCAM NRN1 NRP1 NRXN1 NRXN2 NRXN3 NTM NTRK2 NTRK3 NUCB1 NUCB2 OGN OLFML2A OLFML3 OMD OMG OPCML ORM1 P4HB PAM PAPLN PAPPA2 PARK7 PCDH1 PCDH10 PCDH17 PCOLCE PCP4 PCSK1 PCSK1N PCSK2 PDIA3 PDIA4 PDYN PEBP1 PEBP4 PENK PGAM1 PGAM2 PGK1 PGLYRP2 PI16 PIK3IP1 PIP PIP4P2 PKM PLD3 PLG PLTP PLXDC1 PLXNB2 PNOC PPIB PPT1 PRCP PRDX1 PRDX2 PRDX4 PRKCSH PRNP PROC PROS1 PROZ PRPSAP1 PRRT3 PRSS8 PSAP PTBP1 PTGDS PTN PTPRF PTPRG PTPRN PTPRN2 PTPRS PTPRZ1 PVALB PYGL QSOX1 RARRES2 RBP4 RCN1 RECK RELN RETN RGMA RGMB RNASE1 RNASE4 RNASET2 RPL41 RTN4R S100A4 S100A6 S100A9 S100B SAA1 SCG2 SCG3 SCG5 SCIN SCN3B SCUBE2 SDF4 SELENBP1 SEMA4B SEMA6A SEMA7A SERPINA1 SERPINA3 SERPINA5 SERPINA6 SERPINA7 SERPINC1 SERPIND1 SERPINF1 SERPINF2 SERPING1 SERPINI1 SEZ6 SEZ6L SEZ6L2 SFN SFRP4 SGCE SHISA6 SIRPA SLC38A10 SLC39A10 SLC3A2 SLITRK1 SNCG SNX30 SNX33 SOD1 SOD3 SORCS1 SORCS3 SORT1 SPARC SPARCL1 SPINT2 SPOCK1 SPOCK2 SPON1 SPON2 SPP1 SQSTM1 SSC5D SST STC2 SUSD5 TAFA1 TAFA2 TALDO1 TFRC TGFBI TGFBR2 TGFBR3 TGOLN2 THBS2 THY1 TIMP1 TIMP2 TMEM132A TMEM59L TMSB4X TNFRSF21 TNR TNXB TPI1 TPM4 TPP1 TREM2 TTR TWSG1 TXN TYRO3 UCHL1 UNC5B USP37 VASN VCAM1 VCAN VGF VIM VSIG4 VSTM2A VSTM2B VTN VWC2 WFDC1 WFDC2 WFIKKN2 YWHAG YWHAZ ZC2HC1C ZNF292
